Paper: PMC10709892 (part 1 of 2)
Gene lists read by software from the paper's tables and supplementary files (Rummagene). Names were converted to human gene symbols, whatever the organism studied; row order is not kept.

Column: 40659_2023_474_MOESM2_ESM.xlsx-Sheet1-Table_S1_Primer_sequences_used_for_RT-qPCR
Caption: an Applied Biosystems StepOnePlus qPCR system with Taq Pro Universal SYBR qPCR Master Mix (Q71**2**)  Additional file 2: Table S1. Primer sequences used for RT-qPCR
Genes (6): ACTB, EGR1, FOSB, JUNB, JUND, MX1

Column: 40659_2023_474_MOESM8_ESM.xlsx-ENCODE_ChIP-seq-TF
Caption: To gain further insights into the TFs responsible for regulating the **8**  Additional file 8: Table S7.Candidate transcription factors targeting the expression of DEGs
Genes (67): ARID3A, BHLHE40, CEBPB, CEBPZ, CTCF, CTCFL, EGR1, ELK4, ESR1, ESRRA, ETS1, FOS, FOSL1, FOSL2, FOXA1, FOXM1, FOXP2, GABPA, GATA1, GATA2, GATA3, HMGN3, HNF4A, HNF4G, IRF1, IRF3, JUN, JUND, MAFK, MAZ, MXI1, MYC, MYOD1, MYOG, NFIC, NFYA, NFYB, NR3C1, PBX3, PRDM1, RELA, REST, RFX5, RXRA, SIX5, SP1, SP2, SREBF1, SRF, STAT1, STAT3, TAL1, TBP, TCF12, TCF3, TCF7L2, TEAD4, TFAP2A, TFAP2C, THAP1, USF1, USF2, ZBTB7A, ZKSCAN1, ZNF217, ZNF263, ZNF384

Column: 40659_2023_474_MOESM6_ESM.xlsx-downregulated_DEGs-Gene_Symbol
Caption: general, the RNA-seq DEGs contained 3197 upregulated genes and 2204 downregulated genes (Additional file **6**)  Additional file 6: Table S5. Differentially expressed genes identified from RNA-seq
Genes (2198): AARS1, AASDHPPT, AATF, ABCB10, ABCC4, ABCD3, ABCE1, ABCF2-H2BK1, ABCG2, ABHD14A-ACY1, ABHD5, ABL2, ABRACL, ACAA2, ACADM, ACAT1, ACAT2, ACBD5, ACOT11, ACRV1, ACSL1, ACTL6A, ACTR2, ACTR3, ACTR3C, ACTR6, ACVR2B, ACYP1, ADAMTS18, ADAT2, ADGRB3, ADGRG6, ADGRV1, ADH5, ADIPOR2, ADORA2B, ADRA1B, ADSL, ADSS2, ADTRP, AFAP1L1, AFF1, AFG1L, AFG2A, AFG3L2, AGA, AGO2, AGPAT5, AGPS, AGTPBP1, AHCTF1, AHNAK, AIDA, AIFM2, AIMP1, AIRIM, AJAP1, AK6, AKAP1, AKAP12, AKAP19, AKR1E2, ALDH3A2, ALDH9A1, ALG10, ALG10B, ALG11, ALG6, ALKBH8, ALMS1, ALS2, AMD1, ANAPC1, ANAPC4, ANGEL2, ANGPTL4, ANKHD1, ANKRD1, ANKRD18A, ANKRD18B, ANKRD28, ANKRD36, ANKRD36B, ANKRD36C, ANKRD40, ANKRD50, ANLN, ANO5, ANP32A, ANP32B, ANP32E, AP1AR, AP1S2, AP1S3, AP4B1, AP4E1, API5, APOOL, APPL1, APTX, ARF6, ARFGEF2, ARFGEF3, ARG2, ARHGAP11A, ARHGAP11B, ARHGAP18, ARHGAP19, ARHGAP29, ARHGEF35, ARHGEF39, ARK2N, ARL13B, ARL5B, ARL6IP1, ARL9, ARMC1, ARMCX4, ARPIN, ARPP19, AS3MT, ASAH2B, ASB1, ASNSD1, ASPH, ASPM, ASTE1, ATAD2, ATAD2B, ATAD5, ATG4C, ATIC, ATL2, ATL3, ATM, ATP13A3, ATP2B1, ATP2C1, ATP6V0A2, ATP6V0A4, ATP6V1A, ATP6V1B2, ATP6V1C1, ATP6V1H, ATP8B1, ATR, AUNIP, AURKA, AURKB, AZIN1, B3GALNT1, B3GNT5, B4GALNT2, B4GALT6, BARD1, BAZ1A, BAZ1B, BCAP29, BCAS2, BCCIP, BCLAF1, BDP1, BIRC2, BIRC5, BIRC6, BLM, BLMH, BLTP3A, BLTP3B, BMAL2, BMS1, BNIP2, BOD1L1, BORA, BPNT2, BRCA1, BRCA2, BRCC3, BRI3BP, BRIP1, BRIX1, BST1, BUB1, BUB1B, BUB3, BZW1, C11orf42, C11orf58, C17orf75, C18orf54, C1QL3, C1orf105, C1orf198, C1orf52, C2CD5, C2orf69, C3orf52, C4orf46, C5orf34, C6orf141, C8orf44-SGK3, C8orf76, C9orf72, CACYBP, CALM1, CALM2, CALML4, CAMK4, CAND1, CANX, CAPN7, CASP3, CASP8AP2, CBFB, CBL, CBX1, CBX3, CBX5, CCDC117, CCDC125, CCDC134, CCDC138, CCDC14, CCDC144A, CCDC15, CCDC150, CCDC18, CCDC47, CCDC59, CCDC68, CCDC77, CCDC82, CCDC88A, CCL28, CCNA2, CCNB1, CCNB2, CCNC, CCNE2, CCNF, CCNJ, CCNT1, CCNYL1, CCP110, CCSAP, CCT2, CCT4, CCT5, CCT6A, CD109, CD274, CD47, CD59, CDADC1, CDC20, CDC25A, CDC25C, CDC27, CDC45, CDC5L, CDC6, CDC7, CDCA2, CDCA3, CDCA4, CDCA5, CDCA7, CDCA7L, CDCA8, CDK1, CDK15, CDK17, CDK2, CDK5RAP2, CDK6, CDKAL1, CDKL2, CDKN2AIP, CDKN3, CDSN, CDV3, CDYL2, CEBPG, CEBPZ, CELF1, CELF2, CENPA, CENPC, CENPE, CENPF, CENPH, CENPI, CENPK, CENPL, CENPM, CENPN, CENPO, CENPP, CENPQ, CENPS, CENPU, CENPW, CEP120, CEP128, CEP135, CEP15, CEP152, CEP162, CEP192, CEP20, CEP290, CEP295, CEP350, CEP43, CEP44, CEP55, CEP57, CEP57L1, CEP63, CEP72, CEP76, CEP78, CEP83, CEP85, CEP97, CERS6, CETN3, CFAP92, CFAP97, CFL2, CGAS, CGRRF1, CHAC2, CHAF1A, CHCHD4, CHD1, CHD1L, CHD7, CHEK1, CHEK2, CHML, CHORDC1, CHRNA5, CHST3, CHSY1, CHUK, CIITA, CIP2A, CIT, CKAP2, CKAP2L, CKAP5, CKS1B, CKS2, CLASP2, CLCC1, CLDN1, CLDN12, CLDN18, CLGN, CLIC4, CLK1, CLMP, CLN6, CLP1, CLPX, CLSPN, CLTC, CMAS, CMSS1, CMTM6, CMTR2, CNBP, CNOT6, CNOT7, CNR1, CNTLN, CNTRL, COA1, COA6, COA7, COIL, COL25A1, COMMD3-BMI1, COMMD8, COPS3, COPS5, COQ3, COQ5, CORO1C, CPAP, CPD, CPLANE1, CPNE3, CPS1, CPSF2, CPT1A, CPVL, CRACR2A, CRBN, CRIM1, CRKL, CRLF3, CRNKL1, CRYBG3, CSDE1, CSE1L, CSGALNACT2, CSTF2, CTDSPL2, CTNNAL1, CTPS1, CTR9, CTSL, CTSV, CUL2, CUL5, CUTC, CWC22, CWC27, CWF19L1, CWF19L2, CYB5B, CYBB, CYCS, CYP2U1, CYP51A1, DAG1, DARS2, DBF4, DBR1, DCAF13, DCAF17, DCK, DCLRE1A, DCLRE1B, DCP2, DCUN1D1, DCUN1D2, DCUN1D4, DDHD2, DDI2, DDIAS, DDX1, DDX10, DDX11, DDX18, DDX20, DDX21, DDX39A, DDX3X, DDX3Y, DDX42, DDX43, DDX46, DDX50, DDX55, DDX6, DEK, DENND6A, DENR, DEPDC1, DEPDC1B, DERA, DGKD, DGKE, DHFR, DHODH, DHX15, DHX29, DHX33, DHX36, DHX9, DIAPH1, DIAPH3, DICER1, DIS3L, DKC1, DLAT, DLD, DLGAP5, DMC1, DNA2, DNAAF10, DNAH17, DNAJA1, DNAJA4, DNAJB14, DNAJC13, DNAJC6, DNAJC9, DNAL1, DNM1L, DNMT1, DNTTIP2, DOCK2, DOCK4, DOCK7, DPH6, DRG1, DSCC1, DSEL, DSN1, DST, DTL, DTWD1, DYNC1H1, DYNC1LI1, DYNC2H1, DYNLL2, E2F2, E2F3, E2F7, E2F8, EAF2, EBNA1BP2, ECHDC1, ECI2, ECPAS, ECT2, EDEM1, EDRF1, EEA1, EED, EEF1A1, EEF1AKMT2, EEIG2, EIF1AX, EIF1AY, EIF2B3, EIF2S1, EIF2S3, EIF3A, EIF3J, EIF4E, EIF5, EIF5A2, ELK4, ELOC, ELOVL7, ELP1, EMC1, EME1, EMG1, ENAM, ENOPH1, ENOSF1, ENPP4, EPAS1, EPB41L2, EPB41L4B, EPHA5, EPRS1, ERAP1, ERBIN, ERCC6L, ERCC8, ERH, ERI1, ERI2, ERLIN1, ERO1A, ESAM, ESCO2, ESF1, ESPL1, ETF1, ETFA, ETS1, ETV3, EVI2A, EXO1, EXO5, EXOC5, EXOC8, EXOSC2, EXOSC3, EXOSC8, EXOSC9, EXPH5, EZH2, F13A1, F3, FA2H, FAABTP, FAM111B, FAM135A, FAM13B, FAM161A, FAM184A, FAM204A, FAM20B, FAM217B, FAM221A, FAM76B, FAM81A, FAN1, FANCA, FANCB, FANCC, FANCD2, FANCE, FANCI, FANCL, FANCM, FAR1, FAR2, FARSB, FASTKD1, FASTKD2, FASTKD3, FBXO30, FBXO43, FBXO45, FBXO5, FCF1, FDXACB1, FEN1, FER, FERMT1, FERRY3, FGF5, FH, FHIP1A, FIGN, FIGNL1, FIRRM, FKBP5, FLNB, FLRT1, FMC1-LUC7L2, FMR1, FN3KRP, FNIP1, FNIP2, FOXL2NB, FOXM1, FOXN2, FOXO3B, FRK, FRYL, FSD1L, FSD2, FUBP1, FUCA2, FUS, FUT4, FXR1, G2E3, G3BP1, G3BP2, GABPB1, GABPB2, GALNT13, GALNT4, GALNT7, GAN, GAR1, GAS2L3, GBE1, GCFC2, GCLM, GCNT2, GCNT4, GEMIN2, GEMIN5, GEMIN6, GEN1, GFM1, GFOD1, GFRA1, GGA2, GGCT, GGH, GHITM, GIN1, GINS1, GINS2, GINS3, GINS4, GJA1, GJC1, GK5, GLCE, GLDC, GLMN, GLO1, GM2A, GMFB, GMNN, GNAI1, GNAI3, GNAL, GNB4, GNL2, GNL3, GNPDA1, GNPNAT1, GNPTAB, GNRH1, GOLGA4, GOLGA8T, GOLT1A, GOLT1B, GPAM, GPAT3, GPATCH11, GPATCH3, GPATCH4, GPBP1, GPD2, GPHRA, GPN3, GPR15, GPR176, GPR63, GPRASP1, GPSM2, GREB1L, GREM1, GRHL1, GRK3, GRPEL1, GRPEL2, GSTCD, GSTO1, GTF2A1, GTF2A2, GTF2F2, GTF2H3, GTF3C4, GTF3C6, GTPBP10, GTPBP4, GTPBP8, GTSE1, GUF1, GXYLT1, GYG1, GYPE, H2AZ1, H2AZ2, HACD2, HADH, HARS2, HAS3, HASPIN, HAT1, HAUS1, HAUS2, HAUS3, HAUS6, HAUS8, HBG2, HBS1L, HEATR1, HEATR3, HECTD1, HELB, HELLS, HELZ, HENMT1, HERC1, HERC4, HERC5, HHIPL2, HIGD1A, HILPDA, HIPK2, HIPK3, HJURP, HK2, HLTF, HMGB1, HMGB2, HMGB3, HMGCR, HMGCS1, HMGN2, HMMR, HNRNPA1, HNRNPA2B1, HNRNPA3, HNRNPD, HNRNPF, HNRNPH1, HNRNPH3, HNRNPK, HNRNPM, HNRNPR, HNRNPU, HOMER1, HOOK3, HP1BP3, HPDL, HPF1, HPRT1, HPS5, HPSE, HS2ST1, HS6ST2, HSF2, HSP90AA1, HSP90AB1, HSPA14, HSPA4, HSPA4L, HSPA9, HSPBAP1, HSPD1, HSPE1, HSPH1, HUS1, HYCC1, HYCC2, HYLS1, IARS1, IARS2, ICE1, ICMT, IDH3A, IDI1, IER3IP1, IFI30, IFT172, IFT56, IGF2R, IL6R, IL7R, ILKAP, IMMP1L, IMPA1, IMPACT, ING3, INO80D, INPP4B, INSIG2, INSYN2B, INTS13, INTS2, INTU, IPO11, IPO5, IPO7, IPO8, IQCB1, IQGAP3, IRAK3, IREB2, IRGQ, ISOC1, ITGA6, ITGB1BP1, ITGB3BP, ITPRIPL1, ITSN2, IVNS1ABP, KANK1, KANSL2, KATNAL1, KATNBL1, KBTBD2, KBTBD6, KBTBD8, KCTD20, KCTD3, KCTD6, KCTD9, KDM5A, KDR, KDSR, KGD4, KHK, KIAA0586, KIAA1586, KIF11, KIF14, KIF15, KIF18A, KIF18B, KIF1A, KIF1B, KIF20A, KIF20B, KIF21A, KIF22, KIF23, KIF24, KIF2C, KIF4A, KIF4B, KIF5B, KIFC1, KIN, KIT, KITLG, KLHL11, KLHL15, KLHL2, KLHL23, KLHL27, KLHL28, KLHL8, KMT2A, KNL1, KNSTRN, KNTC1, KPNA2, KPNA3, KPNA4, KPNB1, KRABD1, KRABD4, KRAS, KRR1, KTN1, KYNU, LAMA1, LARP1, LARP1B, LARP4, LARP4B, LARS1, LAS1L, LBR, LCLAT1, LCOR, LCORL, LCP1, LDHB, LEO1, LIAS, LIG4, LIN52, LIN54, LIN7C, LIN9, LINS1, LLPH, LMNB1, LNPEP, LOC100652777, LONRF3, LPGAT1, LPP, LRP1B, LRP8, LRPPRC, LRR1, LRRC2, LRRC20, LRRC34, LRRC37A, LRRC37A2, LRRC37A3, LRRC40, LRRC57, LRRC58, LRRC8B, LRRCC1, LSG1, LSM11, LSM14A, LSM5, LSM6, LSMEM1, LTV1, LYAR, LYPD6, LYRM2, LYSET, LYST, LZIC, M6PR, MAD2L1, MAGEB17, MAGOH, MAGOHB, MAGT1, MAK16, MAN2A1, MANEA, MAP3K20, MAP7D2, MAPK6, MAPRE1, MARCHF4, MARS2, MASTL, MAT2A, MATN3, MBNL3, MBOAT1, MBTPS2, MCL1, MCM10, MCM2, MCM3, MCM4, MCM5, MCM6, MCM7, MCM8, MCMBP, MCUB, MDN1, ME2, MED10, MED13, MEGF9, MEIOC, MELK, METAP2, METTL13, METTL4, MFAP3, MFN1, MGA, MGME1, MICOS10, MIER3, MIGA1, MIMS1, MIOS, MIS12, MIS18BP1, MKI67, MLH1, MLKL, MMADHC, MME, MMGT1, MMP12, MMS22L, MND1, MOB1B, MOB4, MPHOSPH10, MPHOSPH6, MPHOSPH9, MPV17L, MPZL3, MRC1, MRE11, MREG, MRM2, MRM3, MRPL1, MRPL15, MRPL19, MRPL33, MRPL35, MRPL47, MRPS10, MRPS18C, MRPS23, MRPS25, MRPS28, MRPS33, MRTO4, MSANTD3-TMEFF1, MSANTD4, MSH2, MSH5, MSH6, MSR1, MT1M, MTAP, MTARC1, MTBP, MTERF3, MTF1, MTFR2, MTHFD1, MTHFD1L, MTHFD2, MTIF2, MTMR12, MTMR2, MTMR6, MTMR8, MTPAP, MTPN, MTR, MTREX, MTX3, MYBL1, MYCBP2, MYEOV, MYO3A, MYO5C, MYO9A, MZT1, NAA15, NAA16, NAA20, NAA25, NAA50, NABP1, NADK2, NAE1, NAMPT, NANP, NAP1L1, NARS2, NASP, NAT10, NBPF10, NBPF14, NBPF19, NBPF20, NCAPD2, NCAPD3, NCAPG, NCAPG2, NCAPH, NCBP1, NCR3LG1, NDC1, NDC80, NDE1, NDUFAF4, NDUFB6, NDUFS1, NDUFS4, NEB, NECTIN3, NEDD1, NEDD4, NEDD4L, NEIL3, NEK1, NEK2, NEK4, NEMP1, NEMP2, NETO2, NEU3, NEXN, NFE2, NFXL1, NFYB, NGDN, NHLRC2, NIN, NIP7, NIPA1, NIPA2, NKRF, NKTR, NLGN1, NLN, NMD3, NME1-NME2, NMU, NNT, NOAZFP, NOC3L, NOL10, NOL11, NOL8, NOLC1, NOM1, NOMO3, NOP56, NOP58, NOP9, NOPCHAP1, NOTCH2NLB, NPC1, NPIPB2, NPIPB9, NPM1, NQO1, NR1D2, NR2C2, NRAS, NRDC, NRF1, NRIP3, NRROS, NSD2, NSD3, NSMAF, NSMCE2, NSUN2, NT5C3A, NTAQ1, NUBPL, NUCKS1, NUCLEOLIN, NUDCD1, NUDT12, NUDT15, NUDT21, NUF2, NUFIP2, NUP107, NUP133, NUP153, NUP155, NUP160, NUP205, NUP210, NUP35, NUP37, NUP43, NUP50, NUP54, NUP58, NUP62CL, NUP88, NUP93, NUSAP1, NXPE3, NXT2, OBI1, ODC1, OGA, OGFRL1, OIP5, OPA1, OR2C3, ORC1, ORC2, ORC4, ORC5, ORC6, OSBPL8, OSER1, OSGEPL1, OTUD3, OTUD4, OTUD6B, OTULIN, OTULINL, OXCT1, OXSR1, OXTR, PABIR2, PACRGL, PAG1, PAICS, PAK1IP1, PAK2, PALS1, PALS2, PANK3, PAQR3, PAQR5, PARK7, PARP1, PARP2, PARPBP, PASK, PBK, PBRM1, PCGF5, PCGF6, PCID2, PCLAF, PCM1, PCNA, PCOLCE2, PDCD10, PDCD11, PDCL, PDE10A, PDE12, PDE3B, PDIK1L, PDP1, PDP2, PDPN, PDRG1, PDSS1, PEG3, PET117, PEX7, PFAS, PFKFB2, PFKM, PGBD4, PGCKA1, PGM2, PHC3, PHF10, PHF19, PHF3, PHF5A, PHF6, PHLPP2, PHOSPHO2, PHTF2, PI4K2B, PIGA, PIGF, PIGK, PIGL, PIGN, PIGW, PIK3CB, PIK3R4, PIMREG, PITHD1, PITPNB, PKD1L1, PKN2, PLCXD2, PLD6, PLEKHB2, PLGRKT, PLIN2, PLK1, PLK4, PLRG1, PLS3, PM20D2, PMAIP1, PMCH, PMS1, PNN, PNO1, PNPLA8, PNPT1, PNRC2, POC1A, POLA1, POLA2, POLD3, POLE, POLE2, POLE3, POLG2, POLQ, POLR1A, POLR1B, POLR1E, POLR1F, POLR2B, POLR2D, POLR3A, POLR3B, POLR3F, POLR3G, POLR3K, POMK, POP1, POU2F1, PPA1, PPARG, PPARGC1B, PPAT, PPFIBP1, PPIF, PPIH, PPIP5K2, PPP1CC, PPP1R15B, PPP1R3B, PPP1R9A, PPP2CB, PPP2R1B, PPP2R3C, PPP4R2, PPT1, PPTC7, PPWD1, PRC1, PRDM5, PRDX1, PRDX3, PRIM1, PRIM2, PRIMPOL, PRKDC, PRMT3, PRMT9, PRP4K, PRPF18, PRPF3, PRPF39, PRPF4, PRPS2, PRR11, PRR14L, PRTFDC1, PRTG, PSAT1, PSEN2, PSIP1, PSMA2, PSMA3, PSMA5, PSMC1, PSMC2, PSMC3, PSMC3IP, PSMC6, PSMD1, PSMD12, PSMD14, PSMD2, PSRC1, PTAR1, PTDSS1, PTGER3, PTGES3, PTGES3L, PTP4A1, PTPN11, PTPN20, PTPRB, PTPRC, PTPRR, PTTG1, PUM2, PUM3, PURA, PURB, PUS7, PUS7L, QKI, QNG1, QSER1, QSOX2, QTRT2, R3HCC1L, RAB21, RAB3GAP2, RABEP1, RABGGTB, RACGAP1, RAD1, RAD18, RAD21, RAD50, RAD51, RAD51AP1, RAD51D, RAD54B, RAD54L, RAD54L2, RAD9B, RAMAC, RAN, RANBP2, RANBP6, RAP1GDS1, RAP2A, RAPGEF5, RAPGEF6, RASA2, RASSF8, RBBP5, RBBP7, RBBP8, RBL1, RBM12, RBM12B, RBM14-RBM4, RBM15, RBM17, RBM26, RBM27, RBM28, RBM3, RBMS2, RBMX, RBMXL1, RBSN, RC3H2, RCAN3, RCBTB1, RCC1, RCHY1, RDX, RECQL, RENBP, REP15, REST, REV3L, REXO5, RFC1, RFC2, RFC3, RFC4, RFC5, RFESD, RFWD3, RFXAP, RGPD6, RGPD8, RGS17, RGS7, RIF1, RIMOC1, RIOK1, RIOK2, RIOK3, RLIG1, RLIM, RMDN3, RMI1, RMI2, RNASEH1, RNASEH2B, RNF125, RNF138, RNF168, RNF169, RNF17, RNF182, RNF20, RNF8, RNGTT, RNMT, RO60, ROCK1, ROCK2, RP2, RPA1, RPA2, RPA3, RPE, RPF2, RPGR, RPIA, RPL22L1, RPL7, RPL7L1, RPP14, RPP30, RPS10-NUDT3, RPS12, RPS27A, RPS6KA5, RPS6KB1, RPUSD4, RRAGC, RRAGD, RRM1, RRM2, RRN3, RRP12, RRP15, RRP7A, RSKR, RSL1D1, RSL24D1, RSRC1, RTCA, RTL3, RTN4IP1, RTTN, RUMY2, RUMY4, RWDD3, SAAL1, SACK1B, SACK1D, SACM1L, SACS, SAFB, SANBR, SAR1B, SASS6, SAXO6, SCAF11, SCLT1, SCML1, SCML2, SCO1, SCOC, SCPEP1, SDE2, SDR42E1, SEC11A, SEC22C, SEH1L, SELENOI, SELENOK, SEM1, SENP2, SENP5, SEPSECS, SEPTIN10, SERBP1, SERPINB2, SERPINE2, SERTAD2, SETD6, SETDB2-PHF11, SETMAR, SF3A3, SFMBT1, SFT2D2, SFXN4, SGK1, SGMS2, SGO1, SGO2, SGTB, SH2D4A, SH2D5, SHCBP1, SHISA9, SHLD2, SHPRH, SIKE1, SINHCAF, SIRT1, SKA1, SKA2, SKA3, SKIC3, SKIC8, SKP2, SLC16A1, SLC16A7, SLC19A2, SLC20A2, SLC25A15, SLC25A16, SLC25A30, SLC25A32, SLC25A40, SLC25A51, SLC30A1, SLC35B4, SLC35D1, SLC35F5, SLC35G1, SLC35G2, SLC36A4, SLC37A2, SLC37A3, SLC38A1, SLC38A2, SLC39A10, SLC43A3, SLC4A7, SLC60A2, SLC6A15, SLC6A20, SLC71A2, SLC7A1, SLC7A11, SLC7A2, SLC7A6, SLC9A6, SLF1, SLF2, SLFN12, SLK, SLTM, SMAD5, SMC1A, SMC2, SMC3, SMC4, SMC5, SMC6, SMCHD1, SMG1, SMIM13, SMIM15, SMU1, SNAPC1, SNAPC5, SNRNP25, SNRNP48, SNRPA1, SNRPD1, SNRPE, SNRPG, SNTB2, SNX16, SNX5, SOAT1, SOCS4, SOCS6, SORT1, SOWAHC, SPAG5, SPAG9, SPATA13, SPC25, SPCS2, SPCS3, SPDL1, SPIN3, SPIN4, SPOPL, SPPL2A, SRFBP1, SRP54, SRP72, SRPK1, SRSF1, SRSF10, SRSF3, SRSF7, SSB, SSBP1, SSR3, SSRP1, SSX2IP, ST3GAL1, STAG1, STAG2, STAMBPL1, STARD7, STARD9, STC2, STEAP1, STEEP1, STIL, STK26, STK3, STK33, STK4, STMN1, STOM, STRBP, STRIP2, STT3B, STX2, STX3, SUCLG2, SUPT16H, SUSD5, SUV39H1, SUV39H2, SUZ12, SWAP70, SYBU, SYCP2L, SYDE2, SYK, SYNCRIP, SYNE2, SYPL1, SYT14, SYT16, SYTL4, TACC1, TACC3, TADA2A, TAF13, TAF15, TAF1A, TAF1B, TAF1D, TAF4B, TAF5, TAF9B, TANGO6, TARDBP, TASOR2, TATDN1, TBC1D15, TBC1D31, TBC1D8, TBL1XR1, TCEA1, TCF19, TCHP, TCP1, TDRD9, TEFM, TENT4B, TET3, TEX10, TEX15, TEX30, TFAM, TFB2M, TFDP1, TFRC, TGDS, TGS1, THAP12, THAP5, THBS1, THNSL1, THOC1, THRB, THUMPD3, TICRR, TIFA, TIGD2, TIMELESS, TIMM17A, TIMM21, TIMM8A, TIPARP, TIPIN, TK1, TLCD4, TLCD4-RWDD3, TLR4, TM9SF3, TMA16, TMED8, TMEM106C, TMEM126A, TMEM126B, TMEM14A, TMEM154, TMEM161B, TMEM167A, TMEM168, TMEM170A, TMEM178B, TMEM18, TMEM181, TMEM192, TMEM33, TMEM40, TMEM60, TMEM64, TMEM71, TMEM87A, TMEM97, TMOD3, TMPO, TMPPE, TMSB15A, TMSB4X, TMTC3, TMX1, TMX3, TMX4, TNFRSF10A, TNFRSF11A, TNPO1, TOMM20, TOMM70, TOP2A, TOP2B, TOPBP1, TPD52, TPP2, TPR, TPRKB, TPX2, TRAIP, TRAPPC2, TRIB3, TRIM23, TRIM25, TRIM36, TRIM52, TRIM59, TRIM61, TRIM71, TRIP12, TRIP13, TRMT10A, TRMT10B, TRMT10C, TRMT2B, TRMT5, TRNT1, TRPC4, TRPM7, TSEN2, TSFM, TSLIG3B, TSN, TSR1, TTC14, TTC21B, TTC27, TTC32, TTC5, TTF1, TTF2, TTI1, TTK, TUBD1, TUBGCP3, TWNK, TXLNG, TXNDC16, TXNRD1, TYW3, U2AF1, U2SURP, UAP1, UBA2, UBA6, UBASH3B, UBE2C, UBE2N, UBE2T, UBE2V2, UBN2, UBR5, UBXN2A, UBXN7, UCHL5, UCK2, UGGT1, UGGT2, UGP2, UHMK1, UHRF1, UHRF2, ULK4, UMPS, UNG, URB2, USP1, USP12, USP13, USP14, USP15, USP24, USP31, USP37, USP47, USP53, USP7, USP9X, USPL1, UTP14A, UTP15, UTP18, UTP20, UTP23, UTP3, UTP4, UTP6, VAMP7, VBP1, VCPIP1, VDAC3, VIRMA, VKORC1L1, VMA12, VMA21, VPS13A, VPS13C, VPS26A, VPS33A, VPS4B, VPS50, VRK1, VRK2, WAPL, WASHC2C, WDCP, WDHD1, WDR12, WDR17, WDR3, WDR35, WDR36, WDR4, WDR43, WDR53, WDR75, WDR76, WDR89, WEE1, WRN, WWC2, WWP1, XDH, XIAP, XK, XPO1, XPO4, XPOT, XRCC2, XRCC6, XRN2, XTBD1, XYLB, YEATS4, YES1, YIPF6, YME1L1, YOD1, YTHDC1, YTHDC2, YWHAG, YWHAZ, ZBED6, ZBED8, ZBTB10, ZBTB11, ZBTB2, ZBTB26, ZBTB34, ZBTB37, ZBTB39, ZBTB41, ZBTB43, ZC3H12C, ZC3H15, ZC3H8, ZC3HAV1L, ZCCHC10, ZCCHC4, ZDBF2, ZDHHC13, ZDHHC17, ZDHHC20, ZDHHC21, ZDHHC6, ZFAND1, ZFP30, ZFP62, ZFP69, ZFP82, ZFYVE16, ZGRF1, ZIK1, ZKSCAN3, ZMYM1, ZNF100, ZNF101, ZNF106, ZNF107, ZNF114, ZNF121, ZNF136, ZNF14, ZNF141, ZNF146, ZNF17, ZNF180, ZNF182, ZNF185, ZNF189, ZNF197, ZNF20, ZNF200, ZNF202, ZNF215, ZNF22, ZNF225, ZNF234, ZNF239, ZNF24, ZNF253, ZNF257, ZNF264, ZNF267, ZNF268, ZNF273, ZNF28, ZNF280B, ZNF280C, ZNF281, ZNF284, ZNF285, ZNF30, ZNF300, ZNF322, ZNF331, ZNF33B, ZNF343, ZNF347, ZNF354B, ZNF354C, ZNF367, ZNF382, ZNF407, ZNF415, ZNF417, ZNF418, ZNF420, ZNF426, ZNF430, ZNF431, ZNF439, ZNF44, ZNF440, ZNF443, ZNF445, ZNF45, ZNF460, ZNF461, ZNF468, ZNF470, ZNF480, ZNF483, ZNF484, ZNF486, ZNF492, ZNF501, ZNF506, ZNF507, ZNF518A, ZNF518B, ZNF519, ZNF525, ZNF530, ZNF543, ZNF544, ZNF548, ZNF549, ZNF551, ZNF552, ZNF560, ZNF562, ZNF566, ZNF567, ZNF569, ZNF573, ZNF577, ZNF586, ZNF587, ZNF587B, ZNF594, ZNF595, ZNF600, ZNF607, ZNF611, ZNF614, ZNF619, ZNF620, ZNF625, ZNF649, ZNF66, ZNF660, ZNF662, ZNF669, ZNF670, ZNF677, ZNF678, ZNF680, ZNF681, ZNF69, ZNF695, ZNF697, ZNF699, ZNF700, ZNF708, ZNF709, ZNF714, ZNF718, ZNF721, ZNF724, ZNF726, ZNF730, ZNF732, ZNF736, ZNF749, ZNF761, ZNF765, ZNF770, ZNF772, ZNF776, ZNF778, ZNF780A, ZNF780B, ZNF782, ZNF789, ZNF799, ZNF800, ZNF805, ZNF808, ZNF813, ZNF816, ZNF816-ZNF321P, ZNF823, ZNF829, ZNF841, ZNF844, ZNF845, ZNF85, ZNF850, ZNF852, ZNF860, ZNF878, ZNF888, ZNF891, ZNF90, ZNF91, ZNG1A, ZNG1B, ZNG1F, ZNHIT3, ZRANB3, ZSCAN12, ZSCAN20, ZSCAN29, ZUP1, ZW10, ZWILCH, ZWINT, ZYG11A, ZZZ3
